Paper: PMC12188514
Source: Rummagene, which extracts columns of genes from supplementary tables. Genes are given as human symbols even where the study used another organism, and not in the table's order.

Column: JDV-39-1324.nxml-TABLE_1-Protein_name
Genes (27): CST6, ASPRV1, CTSC, CALML3, SLPI, S100A7, IL1RN, CTSV, WFDC12, PGK1, SPINK9, IL37, TPI1, KLK7, GSDMA, SFN, S100A8, ALDOA, CALML5, DEFB103A, SPINK5, PSAPL1, DEFB4A, APOA1, SLURP1, S100A9, S100A12

Column: JDV-39-1324.nxml-TABLE_1-Gene_name
Genes (17): TYMP, SBSN, PIP, PPIA, ARG1, FABP5, YWHAZ, KLK5, S100A7, IL36G, BLMH, IL36RN, LGALS7, DCD, AZGP1, PI3, ENO1
